Paper: PMC11825175
Gene lists read by software from the paper's tables and supplementary files (Rummagene). Names were converted to human gene symbols, whatever the organism studied; row order is not kept.

Column: CNR2-8-e70044.nxml-TABLE_1-Molecule
Genes (9): CD274, CXCL1, CXCL10, CXCL2, CXCL5, KAT6A, LOXL2, OLFM4, VEGFA

Column: CNR2-8-e70044.nxml-TABLE_1-Receptor
Genes (8): CCR1, CCR2, CXCR2, CXCR3, KDR, SMAD3, TLR2, TLR4
